Paper: PMC12728157
Gene lists read by software from the paper's tables and supplementary files (Rummagene). Names were converted to human gene symbols, whatever the organism studied; row order is not kept.

Column: mmc3.xlsx-Figure_5D-Unnamed_0; mmc3.xlsx-Figure_S5H-Unnamed_0
Genes (16): FOXP2 CDH7 SOX6 TAC1 LHX6 SHH NKX2-1 SIX3 ZNF503 EBF1 LHX8 FOXP1 ZFHX3 POU3F1 NKX6-1 TSHZ2

Column: mmc3.xlsx-Figure_5O-Unnamed_0
Genes (75): HOXB5 LBX1 EN1 ALDH1A2 HMX1 SIM2 GATA3 SFMBT2 ONECUT2 SIX6 TBX3 COX6B2 PITX1 BHLHE22 GATA2 LGALS3 TAL1 EBF3 PAX1 TBX2 CDHR1 OTOF ASB4 IRX5 GPR101 DSP CDKN2A RIPK4 IRX3 SLC6A5 LYPD1 HOXC10 PITX2 WT1 MNX1 PNMT BARX1 HOXB8 BNC2 RUNX3 NKX6-1 SCARF2 SPP1 HOXA5 NEUROD1 VGLL2 AMN NEUROD2 TFAP2A DMRTA2 FOXA1 IRX2 CCND1 TFAP2C LUM TWIST1 PYGL SKOR1 CALCR CD44 PMAIP1 SIM1 S100A10 SIX2 DMRT3 HOXD9 SHOX2 FOXF1 LHX5 POU4F1 GATA6 POU4F2 FOXD1 FST TFAP2B

Column: mmc3.xlsx-Figure_S6L-Unnamed_0
Genes (64): POU4F1 BHLHE22 CDHR1 FOXA1 CD44 LHX5 MNX1 TAL1 AMN SHOX2 SIM2 EN1 DMRTA2 FOXD1 IRX2 IRX3 PMAIP1 TFAP2C DMRT3 RUNX3 SPP1 GATA3 CCND1 LYPD1 GATA6 ONECUT2 TBX3 ALDH1A2 SIX2 OTOF POU4F2 LUM SFMBT2 BARX1 LGALS3 NEUROD1 CALCR TFAP2A HMX1 CDKN2A BNC2 NKX6-1 SIM1 SKOR1 GPR101 TWIST1 PYGL IRX5 PNMT TFAP2B S100A10 SIX6 COX6B2 SCARF2 DSP WT1 GATA2 NEUROD2 RIPK4 HOXB7 VGLL2 EBF3 FST PITX1

Column: mmc5.pdf-2-EBF1_1_1
Genes (11): FOXP1 SIX3 LHX8 SOX6 CDH7 TSHZ2 POU3F1 ZFHX3 FOXP2 LHX6 SHH
